Gene lists read by software from the paper's tables and supplementary files (Rummagene). Names were converted to human gene symbols, whatever the organism studied; row order is not kept.

Genes (25): PDGFB, CNOT2, OLFM1, ZNF804B, ADAMTS16, ZNF274, ATRNL1, HAO2, DNM3, KDM3A, ADGB, DAPK1, IRX3, UBQLN4, FANCE, CXXC5, RPL3, MYRFL, SYNGR1, TFAP2C, GCLM, TFAP2A, FUT9, LMNA, CNOT6
Column: pone.0209096.s001.xlsx-S1_Table-Unnamed_12
Caption: criteria: GWAS P-value < 1 × 10−5 and imputation quality score (Rsq) > 0.3 (**S1 Table**)  Associations of 201 candidate SNPs meeting the criteria (P < 1 × 10−5 and Rsq > 0.3).(XLSX)  Click here for additional data file

Paper: PMC6296504
